Paper: PMC8963689
Source: Rummagene, which extracts columns of genes from supplementary tables. Genes are given as human symbols even where the study used another organism, and not in the table's order.

Column: nihpp-2022.03.21.22272358v1.nxml--Gene
Caption: of eligible participants. The characteristics of the children with MtD (N=22) are shown in **Table 1**  Clinical characteristics of children with MtDmt-ATP6SURF1NUBPLmt-ND1mt-ND3POLGTPK1C120RF65mt-TL1AARS2mt-ND5RMND1mt-CO1EARS2NDUFAF6IARS2PDHA
Genes (10): AARS2, EARS2, IARS2, NDUFAF6, NUBPL, PDHA1, POLG, RMND1, SURF1, TPK1
